Paper: PMC11882776 (part 12 of 14)
Source: Rummagene, which extracts columns of genes from supplementary tables. Genes are given as human symbols even where the study used another organism, and not in the table's order.

Column: 41598_2025_89760_MOESM4_ESM.xlsx-SPP1_Angio-TAM-gene
Genes (2450): NHERF1 TRIM35 IFI27 LY96 COL9A2 IRGQ NREP EMC3 SLC25A19 SH3GL1 FCGR3A ECE1 FDX1 EPAS1 PPIF OSBPL3 PPP1R10 DHRS7 FAM193A MAT2A ATP6V0A2 ME1 RGS1 APOC2 MFSD6 RNASET2 EGLN3 TTC9C NANS NAPG PIP4K2B LRP1 TMEM127 RGS10 CRACR2A ABCC4 BCOR TSC22D1 FTH1 PTPN6 LAMP1 WDR43 TAF15 ABCD1 TRMT2A PCNA NCKAP1 ANXA4 EXOC8 NFE2L2 OLFML2B CTSH KLHDC2 STEAP3 CEP170B ACE LPL FCHO1 TET3 SLA HS3ST1 DUSP4 KDSR MYO9B ZNF830 BRPF3 YPEL5 SBNO1 RUSF1 MMP9 RNF144B SLC41A2 OARD1 NCS1 AVPI1 MAP3K10 NECAB3 REXO2 REEP5 ALDH3B1 TLR4 DNAJA3 SOAT1 ADPRH RNASEK NUP133 STK10 MRAS PTPRF LGMN TRAPPC5 ITGAL MTPN TPM4 BICRAL TDRD3 TBC1D8 SCAP DCAF16 ASPSCR1 PHF19 H1-3 OPLAH NICN1 RHOQ ACP2 XPNPEP1 RNASE4 TIMP2 RALA RBM39 PARP15 MTREX PHKG2 NEK9 TBC1D4 PLPP3 HERC1 HDAC4 SMARCB1 SEMA4A EZR ACAD9 TMX2 TNIP1 METTL15 LRP12 SLC49A4 SLC43A2 APOBR ACP5 MRFAP1L1 ARPC5 RAP2A OGT ICOS ETV5 CDV3 MED21 FBXW5 VPS13D LPIN1 NET1 DENND11 ADA2 ARHGEF3 ENO1 DDX5 P4HA1 SEMA3F RAB42 ADAMTSL4 KDM4B RILP ERCC6L2 MIA3 LIMA1 FAM20C RNF19B RGS2 DOCK4 ARHGAP1 FTSJ3 TMEM176B PABPC4 TMEM185A CCL4L2 DHPS SNX8 HSPA8 ERCC1 RBM38 TAGLN2 TMEM175 CHFR CHD8 GPR108 SMOX PTAFR PTPRO PHRF1 EPPK1 ANO6 PGK1 ERF PLIN2 CCL5 ATP5IF1 C5AR1 RUNX3 B3GAT3 INSIG1 ILKAP COTL1 PPTC7 SNRNP35 C1orf162 JAML MYDGF LRSAM1 RUFY2 GIT1 DCP2 UNC93B1 NAMPT WRAP73 PANK4 CYP1B1 CD93 NR4A2 DCAF5 ODF2 FNDC3B ODR4 NFKB1 PATJ FAM20A MAN2A1 ZDHHC8 DSE CTSA TLR2 IL2RA HELZ SIAH2 PRDX1 SLC31A2 ZNF7 SYK VASP S1PR2 PTTG1IP B3GALNT2 TMEM176A PWWP2B TMSB10 CCND3 TM4SF19 PFKFB4 FAM120B SNTB1 CXCR4 MLX ZNF496 HERC4 NFKBID NOC3L BCKDK CEP170 CPSF1 C5orf24 MAGEH1 PLBD2 NMD3 CXCL16 HDAC6 SART1 SLC25A28 AAGAB PKP1 ZNF263 AGPAT2 PHF20L1 SPATS2 ATP1B3 AKTIP NME4 CPQ NAGK MDC1 RIPOR1 ATXN7L1 LUZP1 PRPF31 PNKD SMAD3 SLC2A5 DIXDC1 ARHGEF1 PLEKHM2 HCK ATP6V0D2 HERC5 DYRK2 RNMT ZC3H12D CTNND1 CACNA2D4 TRMT61B RNH1 RTEL1 CLEC2B CCDC88A ZFYVE16 KRT19 MAP3K5 SRP9 DRAM1 NFATC3 TSNARE1 SARDH ID3 GPAA1 RNASE1 ENOSF1 HIGD2A PLRG1 GOLGB1 IKBKG DDAH2 PPARG SDHB CCSER2 RILPL2 GPC4 IRAK1 UBR3 PEPD TNFRSF10A NTMT1 HERC2 IFIT2 SULT1C2 PDIA3 IK PAM16 PLBD1 PI4K2A TMEM168 ZDHHC18 COL6A1 ITSN2 MYD88 DUSP1 FXYD3 ZFTRAF1 POMGNT1 CIRSR PEX3 RRP1 SLC35F6 MYSM1 TCN2 FPR3 DPH6 IL6 TRIM28 KIF13B MSH6 FUBP1 TSKU OPN3 PDK1 TSTD1 FBXL17 PMAIP1 GAA NEMF CCAR2 HEXIM1 LGALS9 GIGYF2 PER2 PPP2R2D MOB3C SMG6 GPR183 GNG10 HERPUD2 AKAP8 ME2 NOL9 ATOX1 TNRC6A KRR1 CNN3 LYN CMTM6 MYOF LIPA VAPB RMND5B EXOSC3 AGAP3 KDM2A ZBTB20 ST3GAL6 PPP4R1 EDEM2 SEMA7A FCAR KLF6 EIF2B1 IQCB1 DUSP3 RBM28 IFNAR1 NIN ETNK1 PPIH TFB1M GRAMD1A STAT4 DDRGK1 ZFAND2B SNAP47 APOC1 LNPEP PRKACA DHX58 LACTB LITAF SLC36A4 FLOT2 KIFC3 MFAP1 SNX9 EDC4 MGA ICAM1 UQCRC1 MACC1 BUB3 SAT1 TRADD MEN1 NIT1 CBLB RSBN1L ACTR2 BASP1 USP1 TPRA1 RRBP1 OAZ2 POLR2H CSTA ASAH1 ZNF326 SPPL2A SYNGR2 BAG5 LANCL1 SMS ATP6AP2 LSR TBC1D2 IKBKE S100A9 PCBP1 CRTC3 PNISR PGRMC1 KPNA6 CHMP7 ARHGAP9 S100A16 ZBTB40 RASSF7 TCF4 SH3PXD2A ERC1 NOL6 CIAO2A ATXN7L3B PLEKHF1 IFT25 HK3 VRK1 SPNS1 FURIN LMBR1 PLEKHB2 FCGR2A RCOR3 CTCF ANPEP KAZN PRNP ERP44 VAMP8 MMP12 COP1 CRELD2 FCER1G NUPR1 CDC23 LTAP1 ZNF652 LRRC25 DUSP10 DBI DENND4A ATP5F1E TAF6 ZNF621 SLC1A3 PPP2R5B MVB12A SOCS4 COLEC12 SIRAL2 ITGB5 PLXDC2 HDDC2 PLEKHJ1 MAN2B1 ATP8B4 NCSTN RICTOR MDM4 MAN1A2 RALB NUP42 NCOA4 OSBPL11 PAPSS1 TMEM38B LRRFIP2 NDC1 CNTROB ITGB4 ZNF337 UBE2E3 PTGFRN ACSL4 BRWD3 GPR155 UCKL1 CREG1 SHC1 ARPC5L PROCR CXCL3 STK11 E2F4 PIKFYVE SLC31A1 PPHLN1 FGD5 ARHGAP35 ELAC2 NOL3 EIF4ENIF1 CBX4 LRPPRC ZNF75A DAPK3 DEDD2 TRAPPC8 CD209 GPALPP1 CPM JDP2 REL INAVA C6orf132 LSP1 DDX54 RAB32 MT-CO3 ANXA2 FAH MBOAT1 ZNF438 CXCL2 DENND1B CD80 GNS FBXO9 MX2 BATF CRLF3 FBP1 NFKBIA AMFR SLC37A2 ZFP36L1 FBXO21 IRAK4 QKI RAB10 ZFP90 MTOR ALG12 ZC3H7B UCP2 AOAH IFNGR1 APH1A GSTO1 ST3GAL1 RNASEH1 LPCAT2 CD300LF SLC66A2 OAZ1 SERPINH1 NAA10 COG7 DAPP1 KMO SDC2 CA2 UNK ZBED4 KIAA0319L RINT1 UBE2O ATXN3 CAMTA2 TNNI2 GPC1 ATP6V1F TATDN2 KLHL21 PLIN3 SLC25A38 STX11 SMARCC2 NELFB VEGFB CD55 IQCE TMEM245 TRAPPC10 ALS2CL MFSD12 LMAN2 IFITM3 NFIC PPP5C EYA3 BAG3 TANK CCDC91 SLC2A3 GK5 TP53I13 GNB4 WIPF2 IQCN NQO2 SUB1 KRT14 MAP3K7 LAPTM4A NUCB1 MT-CO2 S100A6 TTC7B ZFP36L2 KCNK13 RBM10 UBASH3B CCL18 INTS6 F3 SERINC1 RASSF3 TMEM51 ABI2 IFT43 FEM1C SULF2 FGR BRD3 FUCA1 TTC33 PRXL2C ABCF3 IL12RB1 PPP3CB MRC2 GADD45G EHF PRMT2 YY1AP1 MEX3C MATK MSL1 TRA2A MBTPS1 SLC16A6 PTPRJ NUDT16L1 WDR73 NQO1 NIBAN1 ZNF33A BCL2L2 RIGI DENND5A AKAP1 PSME4 POP5 IL1A B3GNT2 ARFGEF1 CSF1 SCARB2 HNRNPLL IL4R EMP3 PNN OSTM1 BLCAP CCDC88C TOM1 PACS2 MB21D2 RPP21 PTPN12 NACC1 EML2 ARPC1A OGFOD2 CHMP1B ELL2 FLNB HLCS MTHFD1L SLC35H1 PPIL2 GLUD1 EPS15L1 ORMDL1 RRAS PTGS2 SMAD5 MINDY2 ENKD1 CDC16 ADCY3 LTN1 DEPDC5 SPHK1 NFAM1 NUB1 INPP5D KDM5A HSD3B7 DGLUCY DSC3 NOL12 ANXA1 IBA57 MFN2 UTP6 GDI2 KCTD12 STK17B NEMP1 PRXL2B DDIT3 GBE1 SLC43A3 MYO15B DNAJC4 FLVCR2 SAP30L ATF3 MAFK RABGAP1L ARMC8 EIF2D DTX3L SEMA3C TPP1 DUSP6 CYLD RENBP SFMBT2 LYSET DENND1C CNOT6L ATP5MC3 OSCAR FABP3 PFDN2 SH3TC1 SENP2 COL8A2 GPNMB C1QC MIF SDCBP CD164 TERF2IP SMNDC1 SNCA NF2 PLEKHO2 NOL8 MKNK2 ITGA5 TM7SF3 ANKRD27 GOLGA1 CRK SAMSN1 MT-ND6 ARAP1 CD109 KANSL3 MSN GBA2 CARD11 VARS2 PRKAR1A PSKH1 PRPF38A NEDD9 ATP1B1 GRWD1 CORO1B PCBD1 STMP1 APOBEC3C OSM AP2S1 MAF HAUS3 CTSK TLR1 ITGB7 MYL12A PELO RALGAPA2 TMEM14C PAN2 MARCHF5 CDC42SE1 ZC3H3 FSCN1 PCIF1 SERPINA1 CEP120 SIGLEC15 CERK VPS9D1 TNFAIP6 RBM19 TRIM25 MOGS IRF2BPL DGKH MGAT1 LAMTOR1 MOB2 WBP1 SNRNP48 MAP3K1 CD276 LAIR1 NUCKS1 SEPHS2 ADGRE2 HNMT EMILIN2 OXLD1 IER3 VMO1 TMEM234 PHTF2 GPR137B ATP6V0D1 DDX60 SUZ12 ADCY7 PGD PDLIM2 ARHGEF6 PPCDC SIGLEC9 TIMM10B WHRN RTF1 CAPG CEBPZ RXRA EDC3 ZNF697 NGRN ABL2 CCRL2 WDR46 HEXA DSC2 CDK2 TMUB2 C1QB TUBGCP3 ARL4C KIAA0513 EHMT2 ALKBH6 CD81 LEPROTL1 DPF2 FNIP2 TMEM68 MAP2K1 TMEM120B FAT2 SGK1 RAB3IL1 ALDH16A1 TEP1 ACTL6A USP19 EEIG1 SLC16A10 IQGAP3 ASF1A SLAMF9 VPS37C S100B SH3BP1 LAPTM5 BUD23 PIGQ NINJ1 SPATS2L PPP1R37 KCNMA1 MT1G UBTD1 LAT RASA2 LILRB2 SRSF5 RAB7B CXCL8 CD9 TGFBR2 KRT8 ADAM9 CARNMT1 ARF1 CALU TMEM9B BRI3 GGA3 NCBP2AS2 HARS2 ST6GALNAC6 LTBR TMEM63A PLCG1 MAP3K14 NOC2L CTSZ SNX19 IFI30 EREG HCFC1 SPR ENTPD1 FBRSL1 SUMO2 CLEC4E TMEM41B HAVCR2 KLF2 ABHD12 SPP1 PHC1 LGALS1 RAB27A PPP1R13L HSD17B14 TRIM29 FABP5 RSAD1 CDKN2A NCDN TTI1 TFRC SLAMF8 KRT5 DUS3L DSG3 SH3GLB1 FLNA GPR84 LAS1L NAGA ZMIZ1 MIER1 SAMD4B DMXL2 SDS LPAR2 HELLS MIMS1 FTL THOC1 OGG1 CLASP1 ID1 MYADM GLA ERCC6 MACROH2A1 TM2D3 MAFB OTUD1 CMKLR1 ACAA2 ATP6V1A GADD45B CYC1 LY9 HNRNPA2B1 RBM47 LRRC59 OLR1 BRD2 LLGL1 BCAT1 TYROBP BMP1 NDUFB9 RBM33 HK2 GHITM TGFBI MXRA7 YBX1 SLC38A1 R3HDM2 SH3BGRL RHEB RAB31 EPB41L3 MYO1F TNFSF10 YJU2 ZCCHC7 STAM CYRIA IRF6 CRTC2 TOR1AIP2 PIGT FYB1 ANKH ARMCX1 TRERF1 PDE4A RNF166 TNFSF13 WSB2 CRIM1 ZNF580 WRNIP1 GLIPR1 ASAP1 SPARC F13A1 RRAGD ACSL3 INVS SLC7A8 CD24 TBC1D9 SLC11A1 MAP2K7 SLC7A7 RNF115 ABCB8 ABCC3 RAB20 ADAM15 GPATCH8 ALKBH5 MCM9 RRP1B MED16 ANAPC4 ZNF460 COL27A1 PLA2G15 APOE TGM2 ZNF385A LRRFIP1 GFUS ZBED5 LMBR1L SEPTIN11 DIS3 SPOCD1 ABR ANKRD13A ZEB2 SPRED1 CD300A CLN8 SLC25A24 SCAF1 PICALM COG4 ACTB PTPRC DAB2 MCRIP2 MSC DDX55 RGP1 CTNNB1 ZNF687 C5AR2 PLXND1 SLC8A1 HSPA5 SLC41A1 ABCA5 CHCHD2 RAB5C GIMAP1 NBN TNS4 PIK3R5 IL17RA SEMA6B PDK4 WDR45B TOP1 SCP2 OSGIN2 LRPAP1 DCK SGSM3 MCOLN2 C1orf52 RAB1A AUTS2 NCKAP1L SSU72 DHX34 GORASP1 LEMD2 PDE3B XAB2 ASB6 ANXA5 ACTN4 ACTR3 MVK PSAP TTC31 STIM1 KRT16 PTPRE IL18BP CEP83 TALDO1 LUC7L3 PADI2 PAG1 JMJD4 SUCO CLIP4 SUSD6 SNTB2 CYFIP1 SLC29A1 PLK3 ACSL1 TAX1BP3 RGCC RANBP10 EMC7 ATG16L2 FCHO2 BRWD1 SHPK NCF4 PFN1 SAMHD1 ERO1B SERPINB13 CWC25 TAP1 NRROS RHOU TMEM219 LAMTOR2 SPRY2 MSR1 CC2D1A SPINDOC RNF141 IGFBP2 GRB2 LYZ RCN3 HTRA1 KATNAL1 TRPS1 SELENON RIN2 PRKCB ITGA6 S100A11 TNIK XPA MED24 C16orf54 COMTD1 TSC22D3 WIPI1 TGIF1 FLAD1 ARPC3 JADE1 WDR48 XPC BCL2A1 WDR36 EBNA1BP2 SGTB PMVK SPG21 ARL8B PSENEN MERTK WDFY2 ANP32E TRIM4 TMEM138 ZNF44 BBX ISG20 IREB2 EGR2 AATF RNF213 PLEK TMEM106C SMIM30 HM13 HMGN4 SERPINB6 RBM41 IGSF21 EXOC6 INTS15 NBAS DNAJB5 LEPROT PYGL NPEPL1 CD4 SENP5 CDC5L GLUL AGGF1 PLEKHG5 TIPARP EIF1 AGTRAP STAMBP CIZ1 PPIG MIIP ERCC5 ILF3 TREM2 SUPT20H G0S2 MS4A14 PDE4B NHLRC2 CST3 BRAT1 RAP2B GNPTG TBC1D17 SOCS3 SAE1 DLG5 FAAP20 DEAF1 DDOST PHF10 DDX3Y HBEGF NPL BAG1 GIMAP4 RNF103 SIGLEC7 VWA8 TYMP MREG AIF1 TC2N STX4 EVI2A LPAR1 ARHGAP45 L3MBTL4 LAMC1 CERS6 SURF6 IL4I1 EPS8L2 GPR132 PEA15 PEX2 KIAA0930 SFT2D2 CUL4A LONP2 TRPV2 PTPN23 COLGALT1 PLXNC1 GSDME PDCD11 FGD2 FXYD5 IL13RA1 NT5E PA2G4 ITGAV NLRC5 SLC15A3 AHI1 PLEKHA1 ALAS1 ESD CYRIB ALOX5AP COQ8B OBSCN MVD INHBA PTPRS ZNF12 CALR FCGRT CRIP1 BOP1 BLZF1 HEXB PSTPIP1 MLLT10 NFKBIE C9orf72 TMEM41A ALDH2 CD44 ATP6V0E1 CYBA SCARF1 CREBRF GNB1 NR1H3 OPA1 PTPN7 THOC2 CD63 C18orf32 CNOT3 ZNF280D AQP9 MPC2 GTF2I CEP85L WDR77 EHD1 PHF2 TSC22D2 CCDC137 SNX17 FUT8 DLG4 UBE2J1 P4HB ABHD2 MAP2K3 C1QA CRCP TMEM50A CDC42SE2 PNRC1 ZBTB48 PDPN TP63 VAMP3 RAD51B RAB28 RIPK2 CLDN7 RCAN3 GSN C2orf68 SLC39A8 ZNF444 PIM2 ZNF609 PI4KA ELF3 EEPD1 ZMAT3 NCEH1 DNAJC3 ADAMDEC1 RALGAPB SFXN3 TNNT1 RAPGEF1 IL3RA ATP6V0B PIK3AP1 CD36 NIBAN2 CCDC69 CCL4 ZNF267 IRF2BP1 DDX59 GEM ALDH3A2 TXNRD1 MT2A GATM DENND4C PAPSS2 S100A2 CNDP2 IL7R SAMD9 KIAA1217 DHX30 ATG9A SNRNP27 RFX7 TNC CXCL1 CDC42BPB ITPR2 DHTKD1 SNX3 MGME1 RMND5A TMEM150B SLAMF7 COX6B1 APTX BAIAP2L1 NKTR ZNF282 RHCG CLCC1 VPS36 TOM1L2 REXO1 MAL2 PGGHG GLMP ACO1 PTGS1 CSTB CCL2 DAPK1 MTMR14 ARFGAP2 SIRPA NPC2 ZYX GALK2 GTF3C2 SDF2L1 TRIP10 SMYD2 EXOC4 CLSTN1 POLR3A STAB1 EPSTI1 DDB2 GSK3B METRNL TMED10 CCR1 KCTD13 ADAT1 METTL16 DMAC2L TMEM243 ADAP2 CD33 GAS7 CYP2S1 NPTN SMPDL3A PPP2R1B KRT10 ETV3 THRA TNFAIP2 ZBTB17 PRKACB GBA1 NFRKB ULK3 CANX PDLIM5 WHAMM SYNE2 GCHFR FRMD4A TMEM131 RNF8 SPECC1L IFRD1 DGKD NUP62 CSF2RA KLF5 TM6SF1 ATP6V1C1 AK1 PCID2 USP16 CD86 SERPINE1 CAPZB RBMX MGLL ZNF207 CST7 GBP2 SH3PXD2B MLKL CCL22 USF1 MYO6 PARVG NMRAL1 ARMH3 LRRK1 BHLHE41 TNFRSF1B CSPG4 EPN1 UPF3A GCDH SESN2 SWAP70 STK25 AHR MFSD1 SCCPDH PSD4 H1-5 PRKAG2 CHD1 ADGRG1 XBP1 OTUD5 CHI3L1 NUS1 TRPM2 CTSS TPD52L2 VHL MCM7 PILRB SGPL1 CHMP4A TTC27 NR4A3 PREPL IRAK3 ATP2B1 MNDA CERS2 PFKFB2 PPT1 COIL PID1 FMN1 IFITM10 GPSM3 GSR MMP19 ERO1A PISD STN1 TOPBP1 CLTB IL1R2 CHMP4B NARF LAT2 CRBN VPS51 EFHD2 RASSF4 PGRMC2 ARGLU1 TBC1D10A PLEKHO1 BLVRB SMC3 PCK2 CXCL5 VIM TLR8 GAB2 TDP2 SOCS6 ARHGEF18 BLTP1 CLEC7A FAM13B LMF1 CYB561A3 KLHDC7B RNF130 PRMT2IP UQCR11 H2AJ CFL1 MEAF6 TIMM8B VSIG4 INTS6L SIPA1 CDK12 GNA15 NFKBIL1 RAB13 MXD4 EAF1 FAM111A CRY2 ZNF141 KDM3A ITGAX NAA25 HCFC1R1 BID PIP4K2A LTA4H C3AR1 COMT SLC7A11 HADHB CSF1R PABPC1L MTR IFFO1 CARS2 MYCBP2 TCIRG1 INO80D GM2A FYCO1 CCND1 SEPTIN8 FAM219A UBXN6 FAT1 CXXC5 UQCR10 HMCES SH3BP5 PKIB THBD CCNT2 PLA2G7 SH2B3 FAF1 TBCK RBFA APLP2 CNOT2 PARVB FADS1 PFDN5 LATS1 TTLL3 TRAPPC6B KATNA1 IGF2R BAIAP2 TNS1 ARPC1B PRR5L RSBN1 TNFRSF25 SRC CCL3L1 SERPINB5 GUSB RTL10 TSC22D4 IFI16 TBC1D1 MT1F GPATCH4 COPRS C2 USP53 HK1 DOCK1 MAVS SIGIRR LPP CAPZA2 DPYSL2 GNPDA1 GLIPR2 PERP MCEMP1 EPHA2 AAK1 IL1B RAPGEF2 KDM3B NUMB NCBP1 FKBP15 ARPC4 SPIRE1 DFFA RFWD3 AP1S2 MTHFD2 SF3B3 SLC17A5 HDAC10 DOCK9 TMEM45A CHIT1 VPS13C TNS3 CUTC EIF4G3 PLSCR3 H1-0 HSD17B11 SH3BP5L LILRB4 AGAP2 GNA13 EEF1G METTL22 ZNF333 FLT1 PRPF6 ATF5 YWHAH CARD19 ELP4 RAB7A ATP6V1G1 NRP2 GALNT6 STIMATE STX12 EGFR ARHGEF7 ERRFI1 KANSL1 TTC13 AK4 SDC1 LENG8 TBKBP1 GABARAP TPP2 BIRC3 PLXNB1 PHF3 MARF1 KRT17 TFEC LGALS3BP UTRN RASGEF1B EVI2B SLF2 FOXJ3 TMEM260 BIN1 TAF1 PTBP1 NEU1 SNX2 CCDC50 RSRP1 IL20RB VAT1 PCCA ZNF236 ADPGK IFRD2 IL10 ADM ARHGAP25 DYNC2I1 SFT2D1 PSMG3 STARD3NL ZFYVE28 SLC7A1 NEK6 SLCO2B1 TSPAN15 CDR2 XPO4 CRELD1 PXDC1 SFN MUC1 COX19 LILRB1 BRD7 TAP2 PIK3R4 ENG CCND2 PLOD3 TTYH3 TRPM4 MARCO DHX38 TOP3A EEIG2 FCGR2B PITPNC1 HEBP1 HRAS CCDC159 ATP6V1B2 TMED7 GLB1 BCS1L HEG1 ADAM8 RRP12 TMEM147 RIOK3 SORT1 ATP9B SLC12A9 PIEZO1 CCNG2 PGAP2 FMNL1 HIPK3 RPRD2 RTN3 CTSD IFNGR2 TMEM185B CCNK ARHGDIA OSBPL8 ELOA VPS26A RNF13 UBA52 MED23 LFNG FBH1 ZNF331 NRIP3 TAOK3 MT-ND4 KIF1B PLP2 PDXK IKBKB IGSF6 C1orf122 EXOSC2 CPVL ATP13A2 PNP CRTAP TADA2A PCGF3 SNX10 SAP25 SYTL3 SLC7A6OS KCNN4 CPPED1 C1orf54 EXOSC6 B4GALT1 CDC14A CLDN23 TREM1 ATP6V0A1 PKM MICALL2 NRP1 TUBA1C DENND2B VPS37B TRAM1 LIMD1 CELSR1 CAP1 KRT13 CDK5RAP1 ITGB2 SLC26A11 CCNL2 SEC24D TMEM259 HLTF CYBB AXIN1 MANBA CD14 ELP3 THEMIS2 TMSB4X SLC6A8 CLIC1 MORC2 ADIPOR1 RAB34 HDGFL3 ST14 TACSTD2 CAMK1 ARLN COPG1 PLTP RHOG GLRX HPCAL1 CD74 AKR1A1 RBMS1 LY86 JAK2 GBF1 CCDC47 VEGFA PTGR3 INF2 SLC36A1 TNFSF15 LSG1 CENPC ZXDC RHOA MICOS10 NELFA CSGALNACT2 LAMB3 BEX4 MARCHF1 GRINA MICA INPP5K QPCT ICAM2 TNFSF14 PMP22 ALCAM TAF4 TTC19 CALM1 THBS3 SUPT16H PRPF18 PTPRK YIF1B MACO1 SFSWAP MED22 LPXN S100A10 KCNAB2 STK11IP PILRA ITPR3 SRSF4 RNF220 TNFRSF21 TSPAN17 SFXN1 ATP13A3 CRAMP1 MANF ARRB2 CTSL CHST11 SEPTIN6 CTSB TMEM161A LMNA GTPBP2 H4C3 BMP2K DENND4B RRS1 PPP2R2A NOP14 THOC5 CEP250 AGO3 UBXN7 PLOD1 GTF2F2 TLN1 GNAI2 SRF RHOH CSRP1 SQOR DDR1 ABCG1 ARFGAP1 DVL2 SEC11A TIGD5 BTG1 DYRK1A CLIC4 NRN1 TMED9 COXFA4L3 DOCK2 ERN1 SH3BGRL3 SYNE3 TAGLN NUDT22 ZFHX3 HDAC8 LSM8 CREBL2 TERF2 RTN1 COX4I1 QSOX1 CD83 SLC35A3 SPRTN ATM MED10 SERPING1 NEK7 FIP1L1 RANBP9 MAP3K2 TMED5 NOP16 POGLUT1 EIF4EBP1 SERPINB1 RFX1 ATP6AP1 RCAN1 ATP2C1 CYB5R3 VGLL4 ARHGAP31 SMIM7 ARHGEF12 OGA LARS2 CHST15 ACAD11 RAP1A SOD2 TIMP1 CWF19L2 GIMAP6 XPO5 NCF2 TWF2 PLAUR CDK5RAP3 MS4A7 MAPKAPK3 GNL2 NAB1 OAS1 AGPAT4 VKORC1 PSMA7 TWSG1 PFKFB3 BCL2 VAC14 ABHD11 WDR74 CALM2 MMP14 PRKCD OGFRL1 EZH1 CEP104 DIPK2A CEP44 CD163 MAML2 MYO1E PIK3R1 TRNT1 COMMD9 HYOU1 SLC28A3 DTNB SPTLC2 SRPK2 SCD CCNT1 SRRM2 NMRK1 RNF125 DENR LIMK1 TSR1 TPM1 RAI14 DNAJC2 MS4A4A KYNU ZZEF1 CNOT10 IL10RB MAN2A2 PPIE C1orf174 ADAM10 ARHGAP30 SEM1 TPM2 EEF1AKMT2 COL7A1 FUCA2 CEBPB METTL25B LACC1 ACSF3 DOK3 CIMAP1B LETMD1 KDM6A FMNL2 TP53BP1 HADHA ENGASE CD68 ABTB1 HYI RUSC1 YY1 CD151 SRGN GASK1B CYB5A ZBTB18 ZCCHC2 NOP10 VDAC1 MXD1 S100A14 BNIP3L FLCN SLC16A3 ACTN1 MRC1 GMFB MAP1LC3B APMAP ERCC3 GPX3 IDUA OAF CDK17 SLC12A4 RTCA LAMP2 COG3 MID1IP1 KIF13A MGST3 GRN PLAU FASTK TNFSF12 MYL6 NAA16 SLC16A1 SERF2 LEO1 EVL CHMP6 MPP1 DBNDD2 NT5C C1RL TMT1A ARL8A RNASE6 ARL6IP1 RP2 IRAK2 METTL13 AP5Z1 NLRP3 ATG4B LPIN2 JPT2 TUBGCP2 CCL20 A2M RAB11FIP1 EFNA1 ZER1 NTAN1 YEATS2 DMWD CIRBP MAST4 CLEC11A ITGB3 PPM1F PDLIM4 SPINT2 ALOX5 UNC5B GNL1 MAST3 GIMAP5 TBC1D15 ATP6V0C ATP6V1E1 WDR3 PAQR5 STT3A RAB24 DDX42 TSPO KRIT1 MT-ND4L CHMP1A RHOB ZNF589 PHC2 ARRDC3 LHFPL2 TMEM179B HSD17B4 SEC16A GTF2IRD1 AMBRA1 NME2 KDM1A PHLDA2 CLEC5A MMP7 RBM27 PLD3 BLOC1S3 POFUT2 COX8A VPS4B ATP6V1H MUS81 ARB2A TRAFD1 UQCC2 PROSER3 S1PR4 PIGG IL1RN MITD1 HNRNPH3 MIA2 SLC49A3 GPI MSANTD3 TMBIM1 P2RX4 UQCC1 ACBD6 CEP43 CYSTM1 VCAN CD84 SLC38A6 DSP CDCP1 REXO4 PGAP6 TGFBR1 DEGS1 CYP27A1 TRIP6 CAPNS1 BMS1 P2RX7 R3HCC1L MAMLD1 USP12 AFDN POLB WBP2 NPC1 CNOT6 FPR1 RASAL2 EIF4A1 TMEM70 SIKE1 SLCO4A1 TSPAN3 PYCARD CCL3 MITF CITED2 MAPKAPK5 HMOX1 POU2F1 IDH1 BET1L CACTIN SLC3A2 MPHOSPH10 STAT5B MDK GIMAP2 FERMT3 LGALS3 ACTG1 SLC29A3 MDFIC LCP1 ARHGAP18 TAPBPL AP1B1 CD28 ATG2B AXL SYTL1 INPP5B SP140L PPP2CB KDELR1 TASOR2 LAMA5 ABLIM1 PBX4 NBEAL2 DYNLL2 HCST BRD10 ATXN10 TJAP1 RAPGEF6 CCS CEP95 GIPC1 LAD1 COL6A2 MEX3D DNASE2 ITGAM SLC11A2 BTBD9 PTPN1 NECTIN2 M6PR ANO8 MAP1S GOLGA3 EGR3 MCOLN1 THBS1 CASZ1 HDAC3 TMEM33 MT-ATP6 ZNF841 GMPS EPHB2 PITRM1 AMPD3 ENPP2 RSU1 NVL TRIM27 KRT15 CORO1C CMTM3 NSMF RNPEP SDSL PDE7A GOLGA2 S100A4 DNAJB4 FN1 BRI3BP ITGA4 MAP3K13 TSPAN4 SPI1 ABCA1 UBE2R2 NDUFAF7 UQCRB GPX4 IDI1 NIPAL4 PPP1R15B CAPN7 H2BC21 CEBPA PLPP5 PEX13 SMURF1 NSUN2 BCAP31 MOB3B GET3 WDR75 NFIL3 KRT6A GANC MAN1C1 KANSL2 DYNLT1 AKR1B1 FOSL2 EHD4 BLNK HIF1A RTN4 PHF11 GTF2H4

Column: 41598_2025_89760_MOESM4_ESM.xlsx-VEGFA_Angio-TAM-gene
Genes (2135): PBX2 TMEM245 CD40 PLXNB2 TTLL12 TAF7 CMPK1 CHERP YIPF5 RASAL3 CD274 PIM1 CSNK1E NHERF1 PSMC5 GLRX5 G3BP2 SELL ZCCHC3 HIPK3 CHD6 IFNGR1 LRRC8C DSTN NUDT21 AUTS2 ADGRE2 AXL ERI3 ERAP1 PLAUR ZFP36 SNTB2 EIF2B5 VRK1 CXCL16 CHMP2B WDR82 UNC50 RYBP CD69 SERTAD1 XRCC6 PPP1R16B EPB41 HNRNPA0 FAS PFDN2 ELP1 PLTP PEX13 ARHGEF11 COMMD2 MORC2 NLRC5 PAN3 GAA RAB2A DCAF16 LAGE3 TLR2 CASP8 CPM CRKL BMS1 C9orf78 TYROBP SLC36A1 CFLAR HLTF TRPM2 OGFOD3 H1-5 PDE12 HNRNPA3 HMOX1 EFCAB14 SOD1 ZFYVE21 NUP107 PCMT1 PHF5A PRMT2IP MS4A7 AKIRIN1 PCF11 NECTIN2 SNU13 YWHAQ IFI30 HEXA PLA2G6 RRP12 CCDC186 PRDX6 MS4A6A DDX46 RNGTT FBL PPP1R11 CDR2 WDR83OS CCNI MCTP1 CREG1 TBC1D4 DPYD H1-10 MAT2B TRAF5 FAF1 ECE1 LRP1 DAZAP2 FAM177A1 SERPING1 EPHA2 NCKAP1L CAND1 ATOSA RFFL GNPAT GNB4 SPI1 LRIG2 GGA1 JMY IARS2 ATRX GPX4 SIKE1 RBL1 SET TMED8 LRRK2 KLHL21 GSN ITPR3 ZNF706 ALG13 EMG1 RAI1 PRDM1 SLC12A7 LMAN1 SUPT16H MYO19 CALM3 BRD4 NCAPD2 FAM20B PHTF2 GART SUN1 PMP22 TYMS PHF19 PYCR2 RIOK1 TRANK1 EIF6 RPF1 MPRIP SLC8A1 HNRNPD MTF2 BEST1 PHF6 FGL2 STK17A NCKAP5L WDR74 HS6ST1 LSM2 LONP2 TSEN54 PMS1 SLC44A2 LILRB4 STRBP ARHGEF3 SF3A3 GRINA RFT1 RAD23A EIF3H DLG5 RNF7 METTL3 SIGLEC10 PPP1R8 SOD2 ZNF512B FBXO46 ATF5 URI1 DRAM1 EEF1G SEC61B PLEKHA1 ZNF101 EEIG1 PRPF19 LDAF1 TM9SF2 SRCAP FDFT1 BRPF3 NUSAP1 DNAJA1 TCIRG1 SLC35A3 SLC20A2 CFL1 C16orf54 TMBIM4 PTPN1 DNAJA2 CCNH FTH1 CTSS MGST2 ASXL2 ATP6V1B2 DLG1 PTPRK DGKH MIDEAS FANCA METTL26 RLF TCF25 DOCK9 FAM53B IMPDH2 ANKRD12 RNH1 LRP10 PRRC2A PPIA CD6 NCOA3 JADE2 FCHO2 DCAKD CDC42EP3 DKC1 MICAL3 GANAB AXIN1 RSL1D1 PMVK MYBBP1A RDH13 RSRP1 SNTB1 PPP2R1B HMCES DAZAP1 NFKBIE LCOR FCGRT TASOR JUP FAM32A SHC1 NCBP2AS2 DHX9 SLC7A6 DDIT4 MBNL1 PPP3CA CORO1B TMEM51 KIFC3 GRB2 CXCL10 ATP8B2 OS9 RBM38 LGMN LGALS3BP EMC3 HSD17B14 C6orf120 CNNM3 RIF1 MCOLN1 GATAD2B RBM10 ILF2 NDUFB6 CYBB LMNA PMPCB CHURC1 TCERG1 ANXA7 MCM6 CD2AP BLCAP ADI1 LRRC59 GNAQ ANPEP SSR2 ZAP70 PUS7 RAD1 NDUFB8 PRRC2C SAMHD1 RPN2 TIMCC PKP1 EIF4G2 KEAP1 NR3C1 GATAD2A TOMM20 ZNF644 ABCA1 HELLS THAP11 MAPK6 H1-4 ATP1B3 OSCAR ST3GAL6 ACAP1 FLOT2 SLC7A5 ARHGAP15 NUDT5 MSN HNRNPUL1 PLSCR3 INTS6 PBXIP1 SEPTIN7 HACD2 HCLS1 GSAP MSR1 TCF19 KLF12 ZMAT3 HSP90AB1 PDE4D BSG HCFC1 CYB5B FOS STAU1 MCPH1 TP53 MRFAP1L1 ACE TCN2 COLGALT1 SSRP1 PDCD6 ZNF121 PLXND1 CTSB TBC1D10C TMEM183A SLC39A7 YWHAE AEBP2 TP63 TRAF4 CD4 STAT5B PSMG2 ABCG1 EIF3B IKZF3 POM121 CTSH MAPRE2 NFKBIZ STAT6 CNOT6L VEGFA PANK3 APRT POLE3 WSB1 AFDN TNRC6B SUB1 THEMIS2 EIF2AK1 TTC39C SKIL DDX6 SMIM19 RNASEH1 FGR BZW2 NDUFS6 IGBP1 TUT4 PHAX YTHDC1 RESF1 SIGLEC1 TUBGCP6 SEMA4B STK17B TNFRSF14 GNPTG PGAP2 C3AR1 ARHGEF2 RALGDS JAG1 SERINC1 CIMAP1B FMN1 FOXK1 PITRM1 COX11 RRM1 ATP5F1A CCT8 DERL2 USP24 PDCD4 CYTH1 RNASET2 CDKN1B AIP CLCN7 ACP5 SERTAD2 HDDC2 MMP19 CCNT1 PFKFB3 SF3B5 CEP63 ERG28 SERBP1 DAG1 DSE LATS1 LIME1 PTPRS RAB22A SPOCK2 LDLRAP1 ANAPC16 NBEAL2 ZCRB1 CNOT12 FCGR2A TAF15 NUDT1 SHISA5 STK24 PTS METTL16 POGK EIF4A3 UBAP1 PSMC3 NUCB1 AKT1S1 DVL1 PSTPIP2 H2AZ1 ARPP19 SLC16A3 GM2A YIPF4 ASAH1 SP3 SARAF SMC6 YPEL5 RABGAP1L KAT2B IAH1 PUM1 HNRNPC TSC22D2 GTF3C1 TSPYL1 RBM47 REXO2 TMA7 TNKS2 OCIAD2 BCL9L IER3IP1 PCNA XAB2 LRPPRC ADAM8 ARID4B MAP3K6 SDC3 GPATCH4 CCNT2 MGAT1 KPNA6 BCAS2 MAPK13 BRIX1 SH3TC1 XPC DMWD G0S2 NGDN CREM PPP1R15B CD80 LY75 KLHL6 SNRPC TNS3 CLEC2D SENP6 METTL23 PSAP ZBTB20 S100A14 LAD1 NT5DC2 USP16 MFSD1 SEH1L CCND2 SLC25A38 ATL2 COX6C TSR1 PIK3CD RNF19A EWSR1 ATG9A CAPN2 HK3 MAP3K13 S100PBP TTYH3 TPP1 MYLIP STK39 PA2G4 TIPARP GNS EIF4E3 FADD TIMM9 GMFG PPDPF SEC63 REPS1 CHTOP GMDS UBE2E3 CD72 TRAPPC4 FLI1 SLBP MTMR1 RNF4 IDI1 PEBP1 TXNL4A PPP1CA KIAA0040 RAC2 PHLDA1 UQCC2 YBX3 CORO1A JPT2 FMNL2 SLFN5 RBM27 POLR1E PCMTD1 KAT6A UFC1 ARGLU1 MAD2L2 EIF1 BAZ1B MKNK2 BCAT1 DSG3 HNRNPM MARCKSL1 SIRPA NIBAN1 GFOD1 MAP4K1 MARCHF5 FAT2 SLC7A7 RNF126 SIGLEC9 SLAMF6 SMC3 INF2 RPRD2 ACTB DDX3X MIF SQSTM1 TRERF1 FAM107B LSM4 ORMDL3 UHRF2 EPS8L2 TMEM43 LAT TFDP1 SP2 COQ10B MMP12 LILRB2 COXFA4 MYH9 PATJ HMGB2 NBL1 POLR2I RNF139 ANAPC5 DCAF1 ASXL1 SCARB1 CHST11 ACTN4 PNISR MARCHF6 ITGA6 TBL1XR1 TIMM10 LEMD3 FOXO1 WNK1 BTG1 COQ4 SCO2 CTDSPL2 ELAVL1 IKZF1 SH2B3 PTBP1 MAP3K4 TIMM23 HCK ARRB2 ABI2 TEX264 C1QB BASP1 FN1 CLDND1 GPNMB DEF6 IGFBP4 CSF3R IRAK1 MKI67 MEX3C VCPIP1 COX16 GORASP2 GIPC1 COMMD6 NDUFB9 SNRK FSCN1 DOCK4 NABP1 CD24 CENPW PPP4R1 SREBF2 NUP188 BIN1 DIS3L2 TUBB4B SLC1A5 UQCRH DGUOK ARPC5L MDK CCDC12 LRPAP1 SRP68 ADAM9 UBE2D3 SLC38A6 BMI1 SNX3 ERBIN CBX3 TCP1 BUD31 MAST4 CHMP7 KLF9 LPCAT4 RAD23B CD96 ASH1L IKZF2 COPS2 CCDC88A SLC39A6 FBXW7 AKAP1 HADHA SLAMF8 LYZ ZNF664 SFN COX4I1 TRMT13 KDM5B UAP1 APBB3 CNOT1 SMARCA2 ATP6V0A2 SRSF8 EMILIN2 PARP8 NIPAL3 GFUS PPHLN1 KRT10 CAPRIN1 DNAJB4 ALKBH5 ATP6AP1 CXCL9 SMIM15 PCM1 SMAD3 GRK6 RIN3 GNL3 NCOR2 IFI6 DNAJC8 STAM RBM15 CD47 LUZP1 EHBP1L1 BAIAP2L1 LMTK2 PDCD10 HACD3 RSBN1L ZNF148 SMARCC1 TMPO STAT1 TRIM29 EPRS1 TBC1D9B EXOSC10 DSP TXNDC5 LDLRAD4 DEK MPHOSPH9 SNRPD2 CD300LF ATF7IP RNF130 METRNL BTAF1 IFFO2 VPS51 KLF16 RNF144B UBE2D2 PIK3AP1 PLBD2 MANF CHCHD2 MRRF LGALS1 MANBA TMEM176A LIX1L CUTA ALDH9A1 RBM12 SRC LRMDA TNFRSF25 PTGS1 ZNF83 RASGRP2 STAB1 CAPNS1 TRPM4 PPFIBP1 SRSF2 TXNDC17 CKLF CDC42SE2 GSPT1 NSD3 HMOX2 NDEL1 HSD17B10 PLEKHG5 RTRAF CREBBP DDX18 LTB IFFO1 WRNIP1 CD83 POLR1D ZNF385A PSMA2 RAB1B MFN2 C3 BMPR2 RBBP6 TOP2B BMP2K FLAD1 RUNX2 LEPROTL1 RIPOR2 ZBTB35 NDUFA5 CD209 SPTBN1 NPL KLF3 RAPGEF6 R3HDM1 SLC25A46 PACS1 DSC3 CD7 PPP2R5C AOAH NCF2 EIF2A RAB20 IRF2BP2 HECTD4 TNPO3 C6orf132 ETS1 APEX1 CHRAC1 DGKA TOR1AIP1 NSMCE3 SYNRG ABHD12 SEMA3F PIK3R1 CCDC69 MCM3 METAP2 HMGCR CSF2RB ELK3 IL32 ARF1 CCSER2 PTBP3 SVIL NCKAP1 OXNAD1 PSD4 BCL11B TMEM68 BUB3 FAM168B C1QC APOBR CEP83 EMC4 GLCCI1 SRF TTF2 FADS2 CAPG PPP6C CHKA OLR1 ITPKC RPA2 BIRC3 IL4I1 COA4 ETF1 ITM2C ADAT2 ZFAND1 ATP11B SLCO2B1 ST6GAL1 KCNAB2 PAF1 CENPM CYBC1 LHFPL2 KLF5 HSPA9 EHF ZEB2 JTB HNRNPU PLAAT4 CUL4B LIMD2 SMARCA5 POLD2 GOSR2 TRIR FTL CBLB BICD1 VARS1 POLA1 ZFP91 NSA2 STX7 RNF167 LMNB2 TSPYL2 HDAC1 EIF4G1 ZDHHC3 UXT MOGS ADNP APLP2 SNAP47 MXD4 LDLR INAVA ATP8A1 EID1 SBF1 JCHAIN TOMM22 ELF1 ZNF410 IL18BP PRPF38A SNRPB CHD3 PLD3 MOB3A BTG2 STMP1 ATP2B4 ANAPC15 MAP3K1 FNIP2 MACO1 NAP1L4 PRDM2 KCMF1 SRP72 ERGIC2 CNBP ADA2 SPN ADAP2 MAP4K4 ACSL1 ENTR1 TM6SF1 RFX7 SYF2 COPS5 DENND2D CLINT1 RNF168 IFITM10 CD2 NUP155 CTSL PPP2R5A PPP3R1 SH3PXD2B NUP210 ENSA DYRK1A NCBP2 ALG3 MYCBP2 HYCC1 SGSH SEC11C FOXP1 PDE7A ISG20L2 DHX36 TOB1 ITGAX STT3B NDUFAF8 FAM50A MAFB LAMA5 BTBD6 PI4K2B CLN3 TMCO1 IL2RB LSM14A HEXIM1 SURF4 MTDH PPP2R2A TCF3 SAMD9 STIM2 TRAM1 SPP1 SRP9 CEP85L RNF11 PSME1 PDXK ACADVL GPR137B TSN GAS7 FOXJ3 FAT1 GIMAP7 MMP14 IPO9 ITK HSD3B7 CSF1R LYST KYNU TRIB2 DPH7 EVI2B ADSS2 BMF LCP2 ISG20 DNAJB9 TRA2B AQP3 FES EMP2 NDUFS5 IRAK3 MPHOSPH10 ATXN7L3B AKNA STAG1 GTF2A2 ZBTB44 PRKD2 LARS1 STX4 EMB CASZ1 LSG1 SLC41A2 NDC1 ADNP2 RAB5B IP6K2 MMP9 LTBP3 ALS2CL MAPK1IP1L MICAL1 RAPGEF1 AGPAT5 RPA1 OBSCN SLC16A1 PIM2 CKAP4 DUS1L PSPC1 PIK3CG ABCA2 DDX17 OAS2 LAP3 NRAS PNKD PRKDC HEATR1 NDUFA3 FAM43A PAM PRRC2B TMEM150B METTL5 CTSA DDX39B VIM WDR45B SGMS1 LSM8 SAR1B PRKCH STING1 TRMO GRK3 DAPK1 SNRNP200 PLXNB1 RNPS1 SERPINB5 ALYREF DUSP11 HMGCS1 STMN1 EEF2 SAT1 UHMK1 ODC1 LIMA1 PDLIM5 PCNX2 MYL6 CPVL KDM5D TMEM59 PLEKHO1 SEPTIN6 NOP56 LY6E LTB4R AMPD3 LRBA PCNT KRT14 MICOS10 MDN1 AHDC1 KAT6B EBNA1BP2 M6PR QKI EEF1B2 CLEC7A HMGN4 FUT8 ST6GALNAC6 PPP1R13L TRIM28 PREPL ARHGAP35 ZC3H18 DENND1A TIMP2 POLR3GL UBQLN2 PITHD1 LRRC8A MEA1 MAL2 P2RX4 FGD2 UBR2 MTERF4 ITM2A CASK EIF3J ZC3HAV1 IQCB1 NOP58 SMC4 PDSS2 INTS15 RASGRP1 SDE2 NUP43 CCDC85B NFATC3 PSMD12 AEN ICAM3 HNRNPK NCOA1 ACTG1 PRPSAP1 MNMIP1 KCNMB1 RCL1 C1QA ZDHHC13 MSTO1 ALOX5 TNFRSF10A SLAMF7 LRIG1 PLA2G7 PRDX2 PTPRA MTUS1 ARHGAP10 ANXA6 GLUD1 AACS TERF2 PPP4R3A R3HDM4 NELFCD PRCC SLK MYNN TAB2 KRT17 CYFIP2 SRSF4 CDC23 KPNB1 NABP2 CHD2 SENP2 MACF1 TMEM176B CHD9 SCARF1 TC2N CLSTN1 CPTP TP53BP1 RNASE1 SLC38A2 NUBP2 DENND4A KRT6A RNF38 GLIPR1 GRN ZNF264 DYNLL2 SLC16A10 ICAM1 FOSB TCF20 WIZ MTHFD1 TSPAN4 EPC1 SP140 BCL2A1 RRP1B RBM15B BOP1 TOMM7 CORO1C SRSF3 EIF3M CCDC50 RHOC FBXL3 PGRMC1 DDX24 POLR2L UQCRB TMEM14A RHOF SCAF4 HSPA8 NAB1 MCM7 MMADHC WLS MAN1A2 GLUL KPNA2 KIAA1217 SNRNP40 OXCT1 KBTBD2 UFM1 RUNX1 RBM33 PYGO2 MLEC PUM2 STIM1 NUFIP2 PTPRF ARAP2 SNX10 MCFD2 RENBP MIDN NUCKS1 ADD3 CEBPG SDR39U1 KLHDC4 MTA2 PPM1A PLP2 FKBP15 LNPEP MCM5 YOD1 PELI1 NCOA7 PSMB1 SERPINA1 ARF6 EPPK1 SERP1 DDX59 PIP4K2A AIF1 TRMT112 EIF2S1 AKR1A1 EXOSC2 HAPSTR1 HIVEP2 ADSL BTBD9 JOSD1 SP1 ARID1B UBE2G1 EIF4B GSTP1 THRAP3 RPN1 UAP1L1 CTSZ SIRAL2 CNN2 KRT19 NDUFS4 NRP2 APOE ZBTB38 LITAF COX6A1 EPB41L3 OGT MYO6 DYNLRB1 AKAP11 SLAIN2 KIAA0319L CLTB NAA15 MDH2 SNRPB2 HIGD2A BCR SRPK2 ITGAL SLC2A4RG NOP16 TNFAIP2 KIF2A EMC6 LSR CAMLG HDGFL3 FZR1 PRPS2 SNX8 ADAMTSL4 IRF6 RRP15 CARD11 PSMD2 NDUFAB1 FERMT3 HNRNPH2 ZXDC SLC26A11 ZNF800 FAM20A CD276 CCDC14 LST1 PHF3 AHSA1 MCMBP TES XRCC5 PPM1G CENPC NR4A2 ABHD17B RGL1 BUD23 SIGLEC14 CGGBP1 ZMIZ2 RAB11FIP1 SFPQ EFNA1 RCN3 FMNL1 PSMF1 KLF4 NAA50 PLCG1 SMARCA4 UBA52 SUN2 IMPA2 BIRC2 FABP5 TUBA4A ZNRF1 BRD1 TREM2 CTTN TM9SF1 TCOF1 TDP1 SLC1A3 TMX4 DOK3 CFAP298 ATP1A1 OXA1L SLC17A9 EVL H1-2 ANAPC11 PLA2G4C RAP1A CKS1B PDCL3 SYNE2 VIRMA ATF4 FAM89B NCOA2 NUPR1 PSMB8 HEXB NCK2 RACK1 RGS14 TMEM123 COXFA4L3 GABPB1 KPNA4 CLPTM1L CD55 ATP5F1E TMEM106C C2 EIF3L CDK2 ARHGEF10L UQCR10 SLC38A7 TPRKB OST4 NR1D2 ACAA1 HSPA6 SESN3 FNDC3B KHDC4 MYO1F TMEM106A NCAPD3 INPP5F PLA2G4B SELPLG TPD52 FCER1G SSR4 NOTCH1 RNF149 DR1 TMEM248 VEZF1 EIF4EBP2 HEBP2 THUMPD1 AGGF1 CIITA RXRA ARHGDIB NHP2 ITGAM ITPKB LDHB SLC37A2 CEBPZ RUNX3 SRPK1 SRPRB PPP1CB LBH AAGAB GNG2 PTGFRN SAP18 MPP1 CCT4 NR1H3 EXT1 RPIA MSH6 COX7A2L JUND NDE1 HAVCR2 STAT2 DDX21 TPM4 TNKS SAMD4A SLC25A12 SLC43A3 TIMM50 EHD1 KIF22 RASA2 SLC11A2 EBP ZNF407 TASOR2 USP48 CKS2 DPP7 MCM2 IL10RA MAZ IFITM2 SULF2 SYK PRKACB KLC2 POLR1A SLC39A11 SERINC3 IL3RA CTNNBIP1 MAPK8 PLAU ABR ATP5PB SIN3A CHIC2 SRRM1 SSNA1 PTTG1 GALNT1 PTAFR SMDT1 DAXX RORA H2AX KMT5B LARP1 SLC43A2 PLPP5 ATP2A3 SDS RETREG3 ATIC ARID1A FN3KRP PSMB2 NAE1 DOCK5 COX7C IFRD1 PMAIP1 MYC F11R NUP88 P2RX7 SPATA13 UBA2 LYSMD3 CBX4 PSMB9 SEC61A1 FCGR2B DAP SNRNP27 SPTY2D1 NKTR CBX5 EPSTI1 SMPD4 H4C3 BCCIP NDUFA13 PSME4 BICDL1 GRWD1 KRR1 DUSP16 NOB1 ITGB4 EXOC2 KMT2B BICRAL PPP4R3B HSPG2 CEBPB LMNB1 FIS1 FYN TP53INP1 PLEK PUF60 VPS37B CAPN1 RBBP7 CDKN2A MYL12A MIB1 DIAPH1 C5AR1 ID1 CYTH4 TENT5C HDGF FCGR3A LRRC25 WBP1 SELENOK YTHDF2 PIK3R5 DTX3L SH3KBP1 NDUFC2 RBL2 CCDC6 UBB TSC22D3 APOBEC3C CYRIA SLC2A5 BPTF LLGL2 PPAN LAIR1 NDFIP2 EIF5B VASH1 TNFSF13B SF3B3 TIMM17A RASSF4 TNS4 DAAM1 IRF2BPL NOP53 MARCKS SMARCE1 DDOST SRM MRC1 USP1 SELENOP FBXO34 JAK3 NFKBID EMD PLEKHM2 ERH NUCB2 THADA PAK2 CTSD NHLRC2 ZNF217 YWHAZ RBM14 KCTD12 RMND5A HNRNPL NDUFA2 HBS1L ATP5F1B ICMT PTGR3 ACTL6A BBLN PEX2 LIN7C STK38 KDM1A NAXE ATP5IF1 SF3B4 MILR1 IRF4 IL20RB ELOVL5 KRT8 SNX5 NDUFC1 NAA25 CD63 ATP5MC2 SOX4 ERF CERS2 NCAPH2 SUMO3 MAN2A1 ABCC3 MED4 RAB11A SLC31A2 ADGRG1 ZFP36L2 NXT1 CALM1 NDUFB10 MON1B LINS1 TERF2IP SEPTIN9 C11orf68 NAA38 MARCHF1 ZNF532 APOC1 VDAC2 LUC7L3 RNF169 UCK2 SF3B6 ELK4 NLRP1 HELB SLC25A1 ZNF292 CNN3 CAB39 ADD1 NCOR1 INPP5K GOLPH3 XBP1 TM9SF3 TBC1D2 MSL2 SPATA20 DUSP4 CPNE3 ZBTB33 RHOH DAB2 TSTD1 SACK1H RAB27A CENPB AK1 FPR3 CFD TGM2 ZBTB1 IRF8 CHAF1A TMEM250 GMPS LAPTM5 CLCN3 CRYBG1 NCF4 UBE3C CLCC1 PRPSAP2 FUBP1 CPSF6 NDUFS7 SLC38A1 CLK1 ARRB1 SLC25A6 DCAF10 ARAP1 ITGB2 ILRUN AGPAT1 IFNGR2 TUFT1 FAM111A STXBP2 CORO7 IK NPC2 CD52 CD163 KPNA1 SPCS1 NAT10 FAM20C POMGNT1 ZNF460 MYO9B NRIP1 NFAM1 TUBB GADD45GIP1 DFFA QRICH1 JUNB TAX1BP3 C12orf57 CLUH INO80B PERP ARL6IP1 KDM3A ATXN1L KLF2 AGO2 SMCHD1 PDHB PILRA DHCR24 H1-3 HECA NUP153 ARHGAP1 KMT2A TMEM263 CHST12 SFMBT2 TNS1 ANKRD44 RNF5 API5 RRS1 ATXN1 ARHGEF1 GCN1 UBL5 CST3 HINT1 NUCLEOLIN FRMD4A CD3D SFXN3 CARHSP1 SIAH2 PPP2R5D FASN CD68 PSMB5 POLR2K TGFBI CSRNP1 DIPK2A TGFBR2 SKAP1 RC3H2 TAGLN2 CYBA ITGA3 HNRNPF PLCB2 SEL1L3 CNDP2 CYFIP1 BPNT2 MFSD6 ARHGEF12 IFI16 DEGS1 GET3 GOT2 TMEM167A PSMG3 ATXN7 B4GALT3 IGSF6 FNTA BIRC6 ACACA TLE5 GPC1 DYRK2 GSR SLC35A4 UBQLN4 ZNF548 TFEC LYN KAZN NADK FCMR HES1 CD86 YWHAB ABCD1 WDFY4 GADD45A MIS18BP1 SDC1 IL16 EIF4A2 SFXN1 TIMELESS LBR SF3B2 ALDH3B1 PTPRE PHC2 CD99 KPNA3 AGAP3 LIMD1 NEK6 FLCN PSMD6 PLEKHO2 EZR GTPBP4 RAB11FIP4 SLMAP MAN2B1 LILRB1 ABLIM1 NOTCH3 CLPP TYMP TMX2 RANBP9 RB1CC1 MT-ND2 PNRC1 NECTIN1 BRI3 ADAM15 CALM2 PLA2G15 EXOC6B ARK2N ZBTB21 BCOR LANCL1 NEK7 CLEC5A LMO4 JAK1 ORAI1 ESD FBXL17 CLEC2B SHOC2 GTF3A ADRB2 PILRB MAGED1 RCAN3 B2M TAF6 FBP1 MAGED2 CSF2RA STRAP DCK PLXDC2 ASCC3 SMC1A ALDH2 ZNF146 PPP2CA GNB5 ANP32B GLI4 NUP54 RELT SLC15A3 PDGFB REST C19orf53 OTUD4 NHSL3 TUFM DNM2 UBE2V1 BDP1 TNFAIP3 GTPBP1 TACC3 NGRN SLC11A1 FLNB MLF2 IL18 EGFR PGRMC2 NAGK NECTIN4 CTSC GTF3C6 ADAM19 TUBA1C NOC2L DUSP5 MSI2 TLK1 PRPS1 NDUFB5 NFATC2 USP37 NDUFB11 DMXL2 RHBDF2 CDK13 PTPN7 ABCE1 HSPA5 DNTTIP2 TMEM35B LAT2 A2M MAGOH ERLEC1 PDLIM2 PYURF PARVG SLC7A1 RASSF5 SLC49A3 APOBEC3G CNST SEPTIN1 PLEKHG3 HS3ST3B1 IFRD2 COPS3 SORBS3 NET1 MS4A4A LAPTM4B HSP90B1 PLXNA3 LCK TMEM131L CD3E FAM3C NCAPG2 CCDC88C NUDC CD300A MCM4 NINJ1 TNFSF13 TGS1 TOMM5 DUSP7 CRIP1 METTL9 PLEKHF2 KTN1 NISCH JMJD1C HIPK1 CCT6A MYO15B ARHGEF40 CD14 PSIP1 KCNMA1 LMAN2 GOLGA7 TRRAP CTPS1 FANCI SYTL1 KIAA0930 GTF2H4 S100A6 DDR1 LIG1 ZFR ZNF507 NRP1 SEC24C SH3BP2 EXOSC6 S100A16 RAD21 SNRNP35 CLSTN3 CD74 MERTK DENND3 CLIC1 CCND3 CLASP1 CEP120 ACP2 BRD2 CALHM6 HPS1 RUVBL1 GAB2 STN1 NUDCD2 KLF13 GTF2B COX7A2 MED30 TSLIG3B MOCS2 TMEM50B ARHGAP18 SIGIRR H3-3A UPP1
